Source: Rummagene, which extracts columns of genes from supplementary tables. Genes are given as human symbols even where the study used another organism, and not in the table's order.

Genes (31): RUNX1T1, DEPTOR, DBP, TNFSF10, N4BP3, NYNRIN, KY, BMF, PLAU, RAB11FIP4, ARHGEF37, NYAP1, TRIL, NHLRC4, GDF5, ST6GAL1, GLI2, CSRNP3, CLCN1, SEMA4B, LRRC66, NXPH3, NRG2, FAM13C, PLA2G3, TRERF1, FZD2, BAHCC1, RASL12, RAET1E, NR0B1
Column: NIHMS1584999-supplement-1584999_SuppTables1-9.xlsx-SuppTable2-Unnamed_8
Caption: abdominal subcutaneous (AbdSQ) and from supraclavicular (SClav) adipose tissue of non-diabetic subjects were obtained (**Supplementary Table 1**)

Genes (258): CHI3L1, ASPN, HHIPL2, ITGB3, ISG15, SPTA1, ABI3BP, UCP1, NPTX1, HELZ2, GYG2, PCDH9, FLRT2, DRP2, PTGDR2, C1R, SELENOP, KLHDC7B, TNFAIP6, BDKRB1, VEGFD, TRIM6-TRIM34, STRA6, STAT1, IFI16, MSANTD3, FAP, PARP12, SEMA3E, MALL, BGN, CXCL14, CLDN11, IFI35, DPYSL3, PLTP, ABCG2, PCOLCE, ITIH5, USP18, SULF1, OLFM2, GSTM5, IFITM1, DAB2IP, HPD, SYT9, HLA-DRA, CILP2, PARP14, APOC1, ICAM1, ITGA4, IL6, GIMAP2, PCLO, SEMA5A, FAM169A, PLSCR1, PDGFRL, BBOX1, S1PR2, DDX60, PTGIS, ABCA6, IFI30, TUBB3, BST2, POSTN, ELN, SNURF, OASL, IFIT2, SAMD11, GBP3, MFAP4, RARB, APOL1, LRCH2, DPT, FOXC1, OAS1, EGR1, PEG10, LIF, GDNF, MX2, CACNA1G, ABCA8, SLFN5, IFI44, HERC6, FGF7, COL14A1, PTN, HLA-DRB5, TTYH3, RSAD2, CXCL1, IFI27, NPTX2, SAMD9L, RNF125, CTHRC1, TMEM106A, STARD8, HMGN5, S100A3, VASH2, TUBB2B, CMPK2, TFPI2, IGFBP4, RAB27B, SAMD9, IGSF10, GAS7, GBP1, SFRP2, AADAC, ADAM19, RSPO3, LARGE1, XG, PRG4, CAMK4, IRF7, MARCKSL1, ADH7, TMEM98, SDC1, FRAS1, SNAI1, CCL5, IFIH1, UBASH3B, SULF2, EPSTI1, RNF112, PAMR1, MASP1, HNMT, CRABP1, FOXP2, XAF1, IGF2, CADPS2, CYP2S1, C20orf204, IFIT1, LY6E, FAM20A, AR, ELOVL3, NGFR, CFB, CDC7, IL17D, RIGI, IGFBP6, OGN, RAB15, AIF1L, BOC, CPXM1, ZNF737, GBP4, KCNJ15, CTSS, ABTB3, IFI44L, TMEM132B, FBLN5, MMP3, R3HCC1L, LRRC17, SLFN12, MTUS1, HTATIP2, THSD7A, AS3MT, ICOSLG, ADAM23, WWOX, APOD, CFH, CTSK, ADAMTS4, NTNG1, PTGES, PLAT, LOC728392, ABCA9, IRF9, PITX2, C1S, BDKRB2, SECTM1, INHBA, ZNF804A, ZC4H2, MMP2, CYP3A43, PGAP4, LRRN4, KIF26B, SPOCK3, PCSK9, EMP1, HMCN1, IGFBP2, MDK, SBSN, MGP, S1PR1, HTR2B, MAGED4, EYA4, CMKLR1, ROR2, SCG2, CXCL12, BAALC, FIBIN, GPNMB, MX1, OPRL1, FOSL1, OLFML2B, KCNH1, NOVA1, OAS3, AEBP1, HGF, IFIT3, A2M, CRISPLD2, KLHL3, ITIH1, EVI2A, RARRES1, GPR179, TENM4, IFITM3, CCDC152, SHC3, DNM1, HERC5, IFI6, DHX58, PLEKHA4, DAZL, OAS2, FGF10, NGF, RTP4, NPIPA5, DCN
Column: NIHMS1584999-supplement-1584999_SuppTables1-9.xlsx-SuppTable5-Unnamed_14
Caption: abdominal subcutaneous (AbdSQ) and from supraclavicular (SClav) adipose tissue of non-diabetic subjects were obtained (**Supplementary Table 1**)

Paper: PMC7241442
